Gene lists read by software from the paper's tables and supplementary files (Rummagene). Names were converted to human gene symbols, whatever the organism studied; row order is not kept.

Genes (7): ABCB6, CARD16, INTU, MBNL1, PER1, SOX10, UBXN11
Column: v1.xml-Table_4-Unnamed_0

Paper: PMC9255431
